Paper: PMC10725711
Source: Rummagene, which extracts columns of genes from supplementary tables. Genes are given as human symbols even where the study used another organism, and not in the table's order.

Column: SYB2-17-366-s001.docx-0-gene
Caption: ‘FindAllMarkers’ function of the Seurat package, we identified 390 T‐cell‐related genes (TRGs) (Supplementary Table **S1**)  supplementary material S1  Click here for additional data file
Genes (378): RAB9A, IL7R, CD52, RSRP1, CD96, LAT, N4BP2L2, RPL13A, CALM1, VAMP2, YPEL5, CXCR4, SYAP1, UCP2, RPL6, PDCL3, STK17A, CMC1, SAMSN1, DNAJA1, LCK, TSPYL2, PRRC2C, SLBP, ARID5A, FGFR1OP2, TNFRSF1B, PLP2, ARID5B, AHSA1, APOBEC3C, CD37, NOP53, HLA-F, RPL36, MSN, TUBA4A, BIN2, RPL27A, TXNIP, ARF6, WIPF1, RAP1A, GLIPR1, NUCLEOLIN, PRF1, BUB3, RPL12, FXYD5, ADGRE5, SLC2A3, FAM177A1, ALOX5AP, CACYBP, PIK3IP1, G3BP2, HSP90AA1, PAIP2, CLEC2B, LDHB, LTB, LIMD2, FOXP1, RNF19A, MECP2, STK4, CCL5, ZFP36L2, RAN, GIMAP7, RPS26, ISG20, RSL24D1, LRRFIP1, CD3E, BCLAF1, BTG3, RPL23A, ID2, GPSM3, ICOS, CELF2, STK17B, ANXA1, RHOH, ACTB, RPL18A, RUNX3, HBP1, B2M, RAC2, CD48, RPL4, CDC42SE2, FNBP1, S100A6, RPL3, HSPH1, BATF, ANXA6, ANAPC16, GSPT1, CST7, TRAT1, CTSC, BTG1, EIF4A2, CD27, IFITM1, RGS2, SRSF5, PIK3R1, TAGAP, TSC22D3, RPS4X, SOCS1, NAP1L4, RBM8A, DDX27, IL32, PSMB9, RPL10A, EEF2, PLK3, USP15, AMD1, CLDND1, GMFG, CITED2, PMAIP1, RGCC, LMNA, ZC3HAV1, HLA-C, RPL31, AKAP13, HMGB2, RPLP2, MYL12A, GTF2B, DDX6, SELENOT, CIB1, HNRNPA1, FYN, TNFAIP8, RPL13, TENT5C, CLEC2D, NSD3, PRPF38B, HSPA8, RPS6, JAK1, YWHAZ, ACTR3, DNAJB4, CFL1, TAF7, SPOCK2, RPL28, HNRNPK, ITGB2, PBXIP1, RHBDD2, STIP1, ARL4C, STING1, BAZ1A, H4C3, PPP2R5C, CNOT6L, ARHGDIB, SLC38A1, PSMB8, ARPC2, RPS15A, DNAJB1, RBPJ, RPL32, RPS14, CD53, CD247, SRSF7, BCAS2, EIF3J, RPS2, RPL14, SKIL, RBMX, CORO1B, MAPK1IP1L, OAZ1, STAT3, HNRNPUL1, RPS10, SELENOK, ARHGAP15, FUS, DDX24, HSPA1A, GCC2, LSP1, KPNA2, PHLDA1, TAP1, RGS1, GABPB1, AAK1, RPL26, GPR183, CD69, COMMD6, ARID4B, PPP1CB, ZNF331, ZFP36, PFN1, CD44, EZR, CD3G, GPR65, TERF2IP, COQ10B, DDIT4, CREM, TUBA1A, SH2D1A, CCNH, RSRC2, ARHGEF1, NKG7, REL, PKM, EVL, UGP2, SYNE2, EVI2A, CRIP1, APOBEC3G, RORA, GZMA, GPR171, RAP1B, YIPF5, EMB, PRDM1, PDE4B, HMGB1, HLA-A, CKLF, HSP90AB1, TMSB4X, RPS27A, SH2D2A, HSPA6, KLRB1, SARAF, PPP1R18, GZMK, ANP32E, RPL41, ODF2L, CCNDBP1, SRGN, RPS3, IDS, BIRC3, SERPINB9, EEF1A1, LEPROTL1, JUNB, EML4, PPP1R2, CD3D, CCND3, DUSP10, UBE2B, UBC, CYTIP, NCOR2, RPL21, HSPD1, RPS25, SLA, RNF213, SYTL3, CORO1A, EIF5, CFAP20, HLA-B, NR3C1, DDX5, RPSA, PLAAT4, PDCD4, PIP4K2A, PRKCH, BIN1, RPS28, SH3BGRL3, NOP58, MTHFD2, ACAP1, CHD1, PTPRC, SH3KBP1, MYADM, CIRBP, HLA-E, IFI16, ITM2A, CD7, SRRM1, SP100, DNAJB6, LBH, KMT2E, PABPC1, ABRACL, RPS27, UBE2D3, CCR6, CASP1, VPS37B, HCST, GBP2, EVI2B, LY6E, STAT4, PTTG1, H3-3B, GNG2, RPS29, IFITM2, TANK, TAF1D, S100A4, EMP3, ETS1, HNRNPDL, PTMA, CEBPZ, DUSP2, SON, TNFAIP3, MCL1, RPL34, ARPC1B, RPS19, ARL6IP5, PTPN7, CFLAR, CLK1, GPBP1, DUSP4, CASP4, RBM39, ICAM3, IL2RG, UBB, CARD16, FYB1, DOK2, LCP1, RPS15, RPL10, CD2, LAPTM5, PTGER4, H2AZ1, ELF1, RPL36AL, HSPA1B, COTL1, TIGIT, SMCHD1, ANKRD12
